Gene lists read by software from the paper's tables and supplementary files (Rummagene). Names were converted to human gene symbols, whatever the organism studied; row order is not kept.

Genes (5): PTGS2, FHIT, MLH1, MSH2, CDH1
Column: ol-14-01-0737.nxml--Reduced_or_loss_of_expression
Caption: in ESN tumors is included in Fig. 1, and the results are quantified in **Table II**  Analysis of FHIT, CDH1, MLH1/MSH2 and COX-2 protein expression in patients with early esophageal squamous neoplasiaTotal samples, nFHITCDH1MLH1MSH2COX-2

Paper: PMC5494775
